Gene lists read by software from the paper's tables and supplementary files (Rummagene). Names were converted to human gene symbols, whatever the organism studied; row order is not kept.

Genes (25): AKT1, FGFR3, CTNNB1, ERBB4, PIK3CA, NRAS, PTEN, SMO, KRAS, FBXW7, BRAF, KIT, TP53, ERBB2, SMARCB1, APC, RET, STK11, ATM, RB1, GNAS, MET, SMAD4, CDKN2A, KDR
Column: v1.xml-Table_2-Unnamed_0

Paper: PMC6583775
